Gene lists read by software from the paper's tables and supplementary files (Rummagene). Names were converted to human gene symbols, whatever the organism studied; row order is not kept.

Genes (25): H1-2, H1-5, H2AC11, H2AC13, H2AC14, H2AC18, H2AC19, H2AC20, H2AC21, H2AC25, H2AC6, H2BC12, H2BC15, H2BC18, H2BC21, H2BC5, H3-7, H3C10, H3C8, H4C11, H4C12, H4C14, H4C15, H4C5, H4C8
Column: 12864_2013_5558_MOESM2_ESM.xls-2d-Unnamed_1
Caption: On the other hand we calculated that the percentage of unspliced reads ranges from **2**  Additional file 2: The file contains 6 sheets: (2a) Respiratory Chain genes found differentially expressed and related RPKM values; (2b-2c) Number of genes detected with both 454 and MiSeq, in both the OST samples; (2d-2e) Number of histone genes detected with both 454 and MiSeq, in both the OST samples; (2f) Number of genic loci with at least one read mapped in antisense. (XLS 6 MB)

Genes (34): H1-2, H1-3, H1-4, H1-5, H2AC11, H2AC13, H2AC14, H2AC18, H2AC19, H2AC20, H2AC21, H2AC25, H2AC6, H2BC11, H2BC12, H2BC13, H2BC15, H2BC17, H2BC18, H2BC21, H2BC5, H3-7, H3C10, H3C14, H3C15, H3C8, H4C11, H4C12, H4C14, H4C15, H4C16, H4C5, H4C8, H4C9
Column: 12864_2013_5558_MOESM2_ESM.xls-2d-Unnamed_4

Genes (28): H1-2, H1-5, H2AC11, H2AC13, H2AC14, H2AC18, H2AC19, H2AC20, H2AC21, H2AC25, H2AC6, H2BC12, H2BC15, H2BC18, H2BC21, H2BC5, H3-7, H3C10, H3C2, H3C4, H3C6, H3C8, H4C11, H4C12, H4C14, H4C15, H4C5, H4C8
Column: 12864_2013_5558_MOESM2_ESM.xls-2d-Unnamed_9

Genes (36): H1-2, H1-3, H1-4, H1-5, H2AC11, H2AC13, H2AC14, H2AC18, H2AC19, H2AC20, H2AC21, H2AC25, H2AC6, H2AC8, H2BC11, H2BC12, H2BC13, H2BC15, H2BC18, H2BC21, H2BC5, H3-7, H3C10, H3C13, H3C4, H3C6, H3C7, H3C8, H4C11, H4C12, H4C14, H4C15, H4C16, H4C4, H4C5, H4C8
Column: 12864_2013_5558_MOESM2_ESM.xls-2e-Unnamed_1; 12864_2013_5558_MOESM2_ESM.xls-2e-Unnamed_4

Genes (41): H1-2, H1-3, H1-4, H1-5, H2AC11, H2AC13, H2AC14, H2AC17, H2AC18, H2AC19, H2AC20, H2AC21, H2AC25, H2AC6, H2AC8, H2BC11, H2BC12, H2BC13, H2BC15, H2BC17, H2BC18, H2BC21, H2BC5, H3-7, H3C10, H3C13, H3C14, H3C15, H3C4, H3C6, H3C7, H3C8, H4C11, H4C12, H4C14, H4C15, H4C16, H4C4, H4C5, H4C8, H4C9
Column: 12864_2013_5558_MOESM2_ESM.xls-2e-Unnamed_8

Genes (1116): AARS2, AASS, ABCC1, ABCE1, ABHD12, ABHD2, ABTB3, ACBD3, ACLY, ACSL3, ACSL4, ACTB, ACTG1, ADA, ADAM10, ADAM12, ADAM19, ADAMTS1, ADAT1, ADAT2, ADCY6, ADD3, ADGRL3, ADM, ADNP2, AFF1, AFF4, AFTPH, AGBL5, AGPAT3, AGPS, AGRN, AHNAK, AKT1, AKT3, ALDH3A2, ALDOA, ALK, AMMECR1, AMOTL1, ANK3, ANKDD1A, ANKFY1, ANKH, ANKRD10, ANKRD17, ANKRD28, ANKS1A, ANKS6, ANLN, ANPEP, ANTXR2, ANXA2, AP2A1, AP3D1, APC, APC2, APH1A, APLP2, APOBEC3C, APP, APPBP2, ARF3, ARF4, ARFGAP3, ARL13B, ARL4C, ARL8B, ASB6, ASCC2, ATF4, ATF7, ATG16L1, ATMIN, ATN1, ATP1A1, ATP1B3, ATP5F1B, ATP5MC3, ATXN2L, ATXN3, B3GNT5, B4GALNT1, B4GALT1, BAALC, BACH1, BBX, BCAT1, BCL10, BCL2L11, BCL6, BCL9, BDH1, BIVM, BLCAP, BMI1, BORCS7, BPNT2, BRD10, BRD7, BSG, BTG1, BUD13, C14orf132, C1GALT1, C1orf174, C21orf91, C22orf23, C6orf62, CACHD1, CACNA1A, CADM1, CALM1, CALM3, CALML4, CALR, CAMTA1, CAMTA2, CANX, CAPN1, CAPZA2, CARNMT1, CARS1, CAST, CAV2, CAVIN3, CBL, CBX6, CCDC50, CCDC57, CCDC6, CCDC90B, CCN2, CCND1, CCNI, CCNL2, CCT5, CCT8, CD164, CD276, CD44, CD47, CD55, CDK2, CDR2, CDR2L, CDS2, CEMIP2, CENPF, CEP55, CEP97, CETN2, CFAP126, CFL1, CGGBP1, CHCHD3, CHD2, CHMP1B, CHMP2B, CHRNA5, CHST11, CHSY1, CIAO2A, CILK1, CITED2, CLASP2, CLCC1, CLCN3, CLEC16A, CLIC4, CLINT1, CLSPN, CLSTN1, CLTC, CMTM7, CNIH3, CNKSR3, CNOT1, CNOT11, CNP, COG7, COG8, COL12A1, COL1A1, COL27A1, COL4A1, COL5A1, COL5A2, COL6A2, COL6A3, COLEC12, COPS8, COQ7, CORO2A, COX7A2L, CPD, CPE, CPVL, CRADD, CRELD2, CRIM1, CRKL, CRLF3, CROCC, CRTAP, CSK, CSNK1D, CSNK2A1, CTCF, CTNNAL1, CTNNB1, CTR9, CTSA, CTTN, CUL2, CUL5, CYB5B, CYB5R3, CYBRD1, CYRIB, DAP, DAZAP2, DCBLD2, DCK, DDOST, DDX3X, DGKE, DHCR24, DHDDS, DHFR, DHX36, DIDO1, DIO2, DNAJB1, DNAJC10, DNAJC5, DNM1L, DNMT3A, DNPH1, DOCK3, DOCK5, DOCK9, DPY30, DPYD, DPYSL3, DSG2, DST, DTX3L, DUSP5, DUSP6, DVL1, E2F1, E2F7, EDC3, EDEM3, EEF1A1, EEF2, EFCAB14, EFHD2, EFNB2, EFR3A, EHD1, EHD4, EIF1AD, EIF2AK3, EIF2AK4, EIF2B4, EIF2S3, EIF3B, EIF3H, EIF3M, EIF4EBP2, EIF4G1, EIF4G2, EIF5, ELAC2, ELK4, ELMOD1, ELOVL1, EMB, EMP1, ENAH, ENC1, ENO1, ENOPH1, ENOSF1, ENPP4, ENTPD7, EP300, EPAS1, ERCC8, ERG, ERGIC1, ERRFI1, ESR2, ETV6, EXOC5, EXOC7, EXTL3, F2R, FADS2, FAM120A, FAM120AOS, FAM43A, FANCA, FBL, FBXL18, FBXO32, FBXO34, FBXO42, FECH, FEM1B, FGFR1OP2, FHDC1, FIP1L1, FKBP15, FKBP7, FKBP9, FLNB, FN1, FNDC3A, FNTA, FOXK1, FOXK2, FRMD3, FRMD8, FSCN1, FTO, FUT8, FZD6, G0S2, G6PC3, GABPA, GAK, GALE, GAPDH, GATAD2B, GATD3, GINS4, GIPC1, GLA, GLI3, GLIPR1, GLUL, GM2A, GMFB, GNAL, GNAQ, GNAS, GNG12, GNG2, GNPNAT1, GNS, GOLGA3, GOLM2, GORASP2, GOSR1, GPATCH8, GPC4, GPR107, GRAMD1B, GREB1, GRK2, GSK3B, GSPT1, GTF2E2, GTF2H3, GTF3A, GUF1, H1-0, H2AC25, H2AX, H6PD, HAPSTR1, HBEGF, HCFC1, HDAC8, HDGF, HDGFL3, HEATR1, HEATR3, HEBP2, HEG1, HEY2, HGS, HIC1, HIF1A, HIVEP3, HK2, HMGA1, HMGA2, HMGB1, HMGN3, HNRNPA2B1, HNRNPL, HNRNPLL, HNRNPU, HOXA10, HOXD4, HRH1, HS3ST3A1, HSBP1, HSD17B1, HSD17B7, HSPA8, HTRA1, HYOU1, ICMT, IDH3A, IDS, IER2, IFIT3, IFRD1, IFT140, IFT57, IGF1R, IGF2BP1, IGF2R, IGFBP3, IGFBP5, IGFBP7, IL13RA1, IL6ST, ILF2, ILK, INSIG1, IRF2BP2, IRS2, ITGA2, ITGA3, ITGAE, ITGAV, ITGB3, ITGB8, ITPR1, ITPR3, JADE1, JAK1, JPT1, JRKL, JUNB, JUND, KARS1, KCNG3, KCTD1, KCTD20, KCTD5, KDELR2, KHDRBS1, KHSRP, KIAA0513, KIAA1328, KIAA1671, KIF11, KIF14, KIF5B, KLC1, KLF6, KLHDC4, KLHL11, KLHL28, KLHL29, KLHL42, KMT2A, KNTC1, KPNB1, LAMB1, LAMC2, LAPTM4B, LARP1, LARP6, LCORL, LDHA, LEMD3, LENG8, LGALS1, LGALS8, LIMD1, LMAN2L, LMNB1, LMNB2, LNPK, LONP2, LOXL3, LRCH3, LRIG1, LRP11, LRRC28, LRRC58, LRRC8A, LRRFIP1, LZTFL1, MACF1, MACROD1, MAD2L1, MAEA, MAF1, MAFG, MAFK, MAGED1, MAGI1, MAGI3, MALT1, MANEAL, MAP1B, MAP1LC3B, MAP7D3, MAPK1, MAPK8IP3, MARK3, MARVELD1, MAZ, MBNL1, MCC, MCFD2, MCUR1, MDM2, ME1, ME2, MECP2, MED1, MED13L, MEF2A, MEF2D, MEIS1, MEN1, MET, METAP1, METAP2, METTL9, MGAT2, MGAT4B, MGLL, MGRN1, MIB1, MICALL1, MICU3, MIDEAS, MIPEP, MKI67, MLLT6, MLX, MMAB, MMP14, MORF4L2, MPZL1, MRPL3, MRPL46, MRPS17, MRPS22, MRPS6, MSN, MSX1, MTA2, MTCH1, MTCH2, MTDH, MTF1, MTMR11, MTRF1L, MXI1, MYLK, MYO10, MYO18B, MYO19, MYO1D, MYO9B, NAGA, NAP1L1, NAP1L4, NCAPD2, NCK2, NCKAP1, NCOA1, NCOA2, NCOR1, NCOR2, NDST1, NDUFAF7, NDUFB10, NDUFC2, NDUFS7, NEDD4, NEK7, NELFE, NENF, NF2, NFATC2, NFE2L1, NFIC, NGRN, NHERF1, NIBAN2, NID1, NIF3L1, NIPA1, NIPA2, NIPSNAP1, NIPSNAP2, NOL4L, NONO, NOTCH1, NR2F1, NR2F6, NR3C1, NRIP1, NRIP3, NRP1, NSD1, NSD2, NSMF, NT5E, NTNG1, NUCLEOLIN, NUDCD3, NUF2, NUP160, NUSAP1, OAF, OGA, ORAI2, OSBPL9, OSMR, OTUD6B, PABPC1, PABPC4, PACS1, PAK1, PAK3, PALM2AKAP2, PAM, PAN3, PANK3, PARN, PARP4, PARP9, PCDH11X, PCDH7, PCDHGB2, PCDHGB7, PCDHGC3, PCNX1, PCSK6, PDGFRA, PDIA4, PDIK1L, PDK1, PELI1, PFKP, PFN1, PFN2, PGD, PGK1, PHACTR2, PHETA2, PHF1, PHF20, PHLDA1, PHYKPL, PI4K2A, PI4KB, PIGX, PIK3CD, PITPNC1, PJA2, PKNOX1, PLAGL2, PLAU, PLCXD1, PLEKHG2, PLEKHG5, PLEKHH2, PLK1, PLOD1, PLOD2, PLP2, PLPP4, PNMA8A, POFUT3, POFUT4, POGLUT3, POLR1D, POLR2B, POLR2H, POLR3K, POMT2, POP5, POPDC3, PPFIBP1, PPM1D, PPM1G, PPP1CB, PPP1R13B, PPP1R2, PPP1R9B, PPP2CA, PPP2R1A, PPP3R1, PPP4R1, PPRC1, PRCC, PRDM2, PRDX4, PRKCA, PRKD3, PROCR, PRP4K, PRPF38B, PRPF8, PRR11, PSAP, PSD3, PSMB2, PSMB3, PSMD1, PSMD11, PSMD6, PSME4, PSPC1, PTAR1, PTBP1, PTCD3, PTDSS1, PTGFRN, PTHLH, PTP4A1, PTPA, PTPN1, PTPN18, PTPN2, PTPN21, PTPRA, PTPRS, PTTG1IP, PURA, PURB, PVR, PWWP2A, PYGB, QSER1, RAB10, RAB11B, RAB11FIP5, RAB1B, RAB31, RAB3B, RAB6A, RAB7A, RABL6, RAC1, RAD21, RAD23B, RAD52, RAI14, RASGRF2, RASSF4, RBL1, RBM15B, RBM27, RBM3, RBPJ, RC3H1, RCAN1, RCAN3, RCL1, REEP3, RER1, RERE, RETREG3, RFWD3, RFX3, RFX5, RHOB, RHOBTB3, RHOT1, RIC8A, RIPOR1, RNASEH2C, RNF139, RNF141, RNF168, RNF41, RNF44, ROBO1, RPA3, RPL10, RPL14, RPL17, RPL27A, RPL37A, RPN1, RPS12, RPS16, RPS2, RPS20, RPS24, RPS6, RPS6KA2, RRAGA, RRAS2, RRM1, RRP1B, RSRP1, RTL6, RTN1, RTN4, RUNDC1, RUNX1, S100A6, SACK1D, SACK1G, SAMD4B, SARAF, SBF2, SCARB2, SCRN1, SDC1, SDC3, SEC14L1, SEC16B, SEC61A2, SEMA3D, SEMA7A, SENP3, SEPHS2, SEPTIN9, SERF2, SERGEF, SERINC2, SERPINB6, SERPINE1, SERPINE2, SETD1A, SETD5, SETD7, SF1, SFPQ, SFRP1, SFXN1, SGPL1, SGTA, SH3GLB1, SH3PXD2A, SH3PXD2B, SHANK3, SHROOM2, SIAH1, SIGLEC15, SIPA1L3, SIRAL2, SIRPA, SIX4, SKI, SLAIN2, SLC1A4, SLC22A23, SLC25A17, SLC25A22, SLC25A3, SLC25A38, SLC25A6, SLC26A2, SLC29A2, SLC30A4, SLC39A14, SLC39A6, SLC41A3, SLC5A10, SLC5A3, SLC71A1, SLC7A2, SLC7A8, SMARCA5, SMC5, SMG1, SMYD2, SNED1, SNIP1, SNU13, SOBP, SON, SORL1, SOX4, SP1, SP100, SPACA9, SPCS3, SPIN1, SPIRE1, SPP1, SPRED2, SPRY2, SPRY4, SPSB1, SPTAN1, SPTBN1, SQLE, SQSTM1, SRCAP, SRGAP3, SRRM2, SSR3, SSU72, SSX2IP, ST3GAL1, ST6GALNAC4, STAMBP, STARD13, STARD3, STAT1, STAT5B, STC1, STK10, STK17B, STK24, STK3, STK35, STK4, STOX2, STRN, STX6, SURF4, SUSD5, SUV39H2, SYN2, SYT14, TACC1, TAF1B, TAF3, TANC2, TBC1D10B, TBC1D2B, TBC1D5, TBCD, TBCE, TCF25, TCF3, TCHP, TCP1, TDP1, TENT5A, TERF2, TFG, TFRC, TGFB1, TGFBI, TGFBR2, TGOLN2, TGS1, THAP11, THAP3, THBS2, THRAP3, THUMPD1, TIMP3, TINF2, TIRAP, TJP1, TKT, TLE3, TLK1, TLNRD1, TM4SF19, TM6SF1, TMED3, TMEM123, TMEM165, TMEM203, TMEM204, TMEM25, TMEM51, TMEM59, TMEM64, TMEM80, TMEM97, TMOD1, TMOD3, TMPO, TMSB4X, TNC, TNFRSF19, TNFRSF21, TOB2, TOM1, TOR1A, TOX2, TP53INP1, TPM3, TPM4, TPST2, TPT1, TRAF3, TRAM1, TRAPPC1, TRAPPC2, TRHDE, TRIM33, TRIOBP, TRIP11, TRIR, TSC22D1, TSHZ3, TSPAN5, TSPAN9, TTL, TTLL12, TUBA1B, TUBB, TUBB6, TUFM, TUG1, TXNDC5, TXNRD1, TXNRD3, U2AF2, UAP1, UBA2, UBAC2, UBAP1, UBAP2L, UBE2D2, UBE2E2, UBE2R2, UBE2W, UBE3C, UBL3, UBLCP1, UBP1, UBTD2, UCHL3, UHMK1, UHRF2, UNG, UPF1, USF3, USP1, USP13, USP34, USP39, USP42, USP47, USP48, USP53, VAMP3, VASH1, VAX2, VCL, VCP, VCPIP1, VEGFA, VEGFC, VEPH1, VEZF1, VGLL3, VGLL4, VIM, VPS13C, VPS72, VSIG2, VSIG8, WAC, WASL, WEE1, WNK1, WSB2, WWTR1, XBP1, XPR1, XYLT1, YBX3, YEATS2, YES1, YIPF4, YPEL5, YWHAB, YWHAG, ZBTB11, ZBTB14, ZBTB24, ZBTB9, ZC3HAV1, ZC3HAV1L, ZDHHC20, ZDHHC3, ZDHHC5, ZFAND5, ZFHX3, ZFP36L2, ZFP64, ZFP91, ZFPM2, ZIC4, ZKSCAN1, ZKSCAN2, ZKSCAN8, ZMIZ1, ZNF148, ZNF20, ZNF22, ZNF236, ZNF24, ZNF263, ZNF268, ZNF276, ZNF3, ZNF341, ZNF354A, ZNF395, ZNF516, ZNF609, ZNF618, ZNF638, ZNF664, ZNF703, ZNF710, ZSCAN25
Column: 12864_2013_5558_MOESM2_ESM.xls-2f-Unnamed_7

Paper: PMC4046740
